Paper: PMC10816901
Gene lists read by software from the paper's tables and supplementary files (Rummagene). Names were converted to human gene symbols, whatever the organism studied; row order is not kept.

Column: ijms-25-01231.nxml-Table_4-Protein
Genes (7): GNS, CAMK2D, HMGB1, GRK2, CDON, RELT, MAPK3
